Paper: PMC10032328
Gene lists read by software from the paper's tables and supplementary files (Rummagene). Names were converted to human gene symbols, whatever the organism studied; row order is not kept.

Column: jmotherandchild-26-1-jmotherandchild.20222601.d-22-00002.nxml--Gene
Caption: gene mutations are reported, such as T875N, G861W, and for JAK1 V658F and V617 (**Table 1**)  Mutations in genes encountered in people with DS-ALLJAKJAK1JAK2GATA3PIP4K2AMSH6IL7RCRLF2USP9XPAX5IKZF1NBNRTEL1MLLT1FOXP1ERGCDKN2AETV6NF1RUNX1ASXL1
Genes (20): MSH6, USP9X, NF1, ERG, CDKN2A, MLLT1, IL7R, JAK1, ETV6, PAX5, ASXL1, NBN, JAK2, RTEL1, PIP4K2A, RUNX1, GATA3, IKZF1, FOXP1, CRLF2
